Paper: PMC11325437
Source: Rummagene, which extracts columns of genes from supplementary tables. Genes are given as human symbols even where the study used another organism, and not in the table's order.

Column: v1.xml-Table_1-Symbol
Genes (25): ATP5F1A ATP5F1B ATPAF2 CPT1A CPT2 DNM1L GADD45A MFF MFN1 MFN2 MIEF1 MTFR1 MTFR2 NRF1 OPA1 OPA3 PPARA RPL41 RPS15 SIRT3 SIRT4 SLC25A20 TOMM34 UCP3 VDAC1
